Paper: PMC9445534
Source: Rummagene, which extracts columns of genes from supplementary tables. Genes are given as human symbols even where the study used another organism, and not in the table's order.

Column: sj-docx-1-tej-10.1177_20417314221122089.docx-0-Gene
Caption: sj-docx-1-tej-10.1177_20417314221122089 – Supplemental material for Controlled vitamin D delivery with injectable hyaluronic acid-based hydrogel for restoration of tendinopathy  Click here for additional data file
Genes (10): MKX IL6 TNMD TNC BID MT-CO2 COL3A1 SCX BAK1 COL1A1

Column: sj-docx-1-tej-10.1177_20417314221122089.docx-1-Gene
Genes (6): SCX TNMD MT-CO2 BAK1 COL1A1 BID
